Paper: PMC12436637
Gene lists read by software from the paper's tables and supplementary files (Rummagene). Names were converted to human gene symbols, whatever the organism studied; row order is not kept.

Column: 44318_2025_514_MOESM3_ESM.xlsx-monomeric_tau-HitName_for_gProfiler2
Genes (213): PRKCG ZNF282 PPP2R1B DIS3 ZNF396 TMEM68 MAPK7 ART1 BRIX1 BRDT RFK BTN3A2 PSKH2 PIK3R4 ZNF134 PRPS2 ZNF236 CWC27 VMA22 PHYHIPL ANP32D CD1A C5orf52 RGL3 MED17 BTBD18 OARD1 LRRC59 GTF2IRD1 MEP1A ARMC2 LRRK2 ZNF506 DERA INCENP FKBP3 PBK ATG4A GPATCH4 NAA15 IGDCC3 RAB7A PAK1 ZNF280C HTR1E EXOC8 ADGRL2 YIF1B ABRACL MMP9 DNM2 CLEC1A ERBB4 SNX17 BBS12 CLECL1 FDXR ALOX5AP CRYAB ZNF407 VMA21 ISY1 RDH10 RCC1 ABCC9 LRRC73 TTPA NF2 EMC2 SMAP2 IPCEF1 IFNA2 CASP12 MANF BRF2 MTF2 TAF15 PSMD11 VHL CYCS LONRF1 BUD13 RASSF6 CAV1 ASIC4 CCDC14 OSCAR GJC2 PNMA5 PYDC1 UVRAG PRDM6 NANS LCE2B RPL36 MESD ZNF574 ZNF658 PTPN11 MITD1 SNRPA CEACAM16 CYP7B1 ART3 ADARB1 AKR1C1 ASTE1 ZNF705A CTNNBL1 APTX VTA1 HPS3 PIK3C3 HLTF KRT75 EIF4E WFS1 TMEM216 AP2S1 DMBT1 NUP107 CPS1 CBR4 PDE11A ATP6V1D ERO1A BCAM CFAP77 DCAKD AADACL3 HSP90B1 BLTP3B ACVR1C SSBP2 FAM114A2 CLDND2 TMX1 AP2M1 HUS1 HGS ZSCAN32 WDR7 NXPE1 MED11 CENPN NBPF6 CD96 GNA12 PSMD7 NDN VASP APPL1 HCCS PPP1R3C TYW2 HNF1A CLTC SNX16 ARHGAP29 SDF4 MRPS35 LRP1 CTXN1 TOP6BL NQO1 TCP11 DDX28 ZFTRAF1 RPS25 COMMD2 IL15 ARPC4 CDH12 PGGHG FAT2 PLAUR RNF6 KLHL13 SLC12A6 COMMD3 RIT1 TUBGCP3 RPS10 COMMD10 HMOX2 RSL1D1 PRXL2C CCL11 FBLN1 SRBD1 COG4 HARS1 RPL39L ATP5MGL ZNF510 ACHE MAPK8 GDF9 DCAF10 CFAP97D1 ZNF362 PM20D1 GDF6 KLHL7 OGFOD1 SF3B5 RRAS2 POLL PLEKHM1 PLPP5 PLCB4 ZNF843 BMP2

Column: 44318_2025_514_MOESM3_ESM.xlsx-fibrillar_tau-HitName_for_gProfiler2
Genes (228): SLC12A9 GET1 GALR2 KDM6B ZPR1 NBN COG7 TTLL9 GABARAPL1 BORCS7 POTEC GTF2H1 DRC5 LIPG COA5 MAL ANAPC1 ZBTB43 CIMIP7 COQ5 PLA2G12A TMEM41B AK6 CD2 SVEP1 TP53RK EEA1 ASCC3 LCMT2 EPB41 POLB ATP6V0D1 LIMS3 ACSF3 TBC1D14 TMEM230 ARF5 NFE2L3 TOMM6 PHLDA3 CFAP126 CHMP3 AMELX RCC1 HP1BP3 QTGAL EREG CYFIP1 KCNK3 MND1 ITIH2 MRPS34 MACO1 LRRC8C ZBTB5 ARL6IP6 COG3 HAL PARP3 CTCF ADIG TRAPPC5 ZNF90 TBXA2R AP1G1 CPQ AP3S1 GLTP RPRD1A GPN3 MAGI1 ALDH16A1 EPC1 ME1 HSPA6 LSM5 TFEC ABCB11 EVI5L ANXA8 ELOB CYP24A1 TMED2 TAF8 VPS35L PIK3R4 PRR35 EXOC3L4 UCKL1 NF2 SMOX TRAPPC4 CNEP1R1 CPSF6 TM9SF3 SUMO1 ALMS1 MIDN B3GALNT1 SGMS1 MCUR1 LATS1 HSPB9 KCNJ11 DEFB107A MRGPRD GINS3 COG8 FERMT2 TRPS1 HGS TCEAL4 OCIAD1 POMZP3 PLB1 UVRAG ONECUT3 LAMA4 ZNF485 TACR2 GET4 H2BC12 CDC25A PIK3C3 LIPT1 VN1R2 ANGPTL5 KRT39 TCF15 TMCC1 ROGDI ADPRM RBM24 GNG3 SND1 MADD CCDC22 CASP9 DHX35 CIMIP2A KCNJ5 GUCY2C REDIC1 DYRK3 COG1 RTN4 KLHL12 DNALI1 MED20 NXPH4 VMA12 ZXDC KCNA7 BLMH TMED1 BLOC1S1 GRM5 FFAR1 SRSF4 SHISA4 BCDIN3D COG4 EDEM3 LCE2B PPOX NMU SLC36A2 SNRPB COX6B2 ISCA1 APOBEC3D PRMT6 MBD3 SHOX2 ZRANB3 GPC5 DDR2 CCDC93 NRARP TMIE PCDHA4 NLGN1 CRLF3 DDB2 SRSF3 KDELR2 ZFP14 RGS2 TP53 FAM221A LARP1B SMYD5 SNAI1 SEC13 DTHD1 PGK1 MAGED2 RTKN NMNAT2 CD163 PPTC7 ACP4 FAT4 TAOK3 MAGEA9 CALM2 PRB1 PDXK CEMP1 SCAND1 PDIA4 MED17 KCNG2 HAUS7 CDK8 VMA22 TOPAZ1 CCDC86 GLIS3 PCDHB16 TMED10 TIMM21 ATP6V0A1 CCDC78 GAS2L3 VHL ATP6V0E2 UNC50

Column: 44318_2025_514_MOESM7_ESM.xlsx-Dataset_EV5-Gene
Genes (23): TMED2 AP2S1 PIK3R4 LRP1 VMA12 UVRAG LRRK2 COMMD10 NF2 AP2M1 HGS ELOB EXOC8 WDR7 VHL GET4 CASP9 DNM2 PIK3C3 COG4 MED17 COG7 VMA22
